Paper: PMC5325728
Source: Rummagene, which extracts columns of genes from supplementary tables. Genes are given as human symbols even where the study used another organism, and not in the table's order.

Column: NIHMS794903-supplement-supp_tables1-11.xlsx-Table_S7_-_Laminar_genes-gene
Caption: in neocortex (medial prefrontal and visual cortical areas), hippocampus, striatum, and amygdala (Fig. 1b, **Supplementary Tables 1–2**)
Genes (850): PACRG HTR1E RAPGEF5 TMEM201 HIVEP1 PHACTR2 SMAD7 SDK1 KRT17 ARHGAP10 ENPEP POSTN ARHGAP22 SCN1B RCN1 ASAP2 CLDN1 FST SDAD1 MPPED2 RAB29 CYLD CC2D2A DUSP9 NUP93 GRM2 CRTAC1 RAI2 SSTR2 TOX MED27 SMPX UGP2 CMYA5 TRIB1 TENM1 COLGALT2 CHST1 NKX3-1 KIF16B LYPD6 E2F7 CCN2 IL13RA2 RPS6KA6 FAM117A NPTX2 KCNAB1 TRPM3 ST8SIA1 KLHL5 EXPH5 IQCK TOX2 ELL2 GPR6 NDFIP2 GADD45A NPY KLK5 L3MBTL3 CNTN5 LHX9 AADAT STXBP5 FLRT2 RAD51C L3MBTL4 RAMP3 NEDD9 PRPS2 CORO2A NTNG2 SESN1 CCDC110 ZNF503 DNAH5 CNTNAP5 NXPH3 TMEM200A PLAGL1 KCNG3 DACT1 KCNA1 NOL4 SLC7A14 SCGB3A2 EFCAB3 NETO1 NKX1-2 CD247 DRD5 PEX5L HS3ST1 SNTG2 KIT RGS6 EMILIN3 BMAL1 DOCK4 DIP2A TMEM108 ABTB1 TESC ZBTB21 TYW1 SPA17 DNAJA4 LRCH2 CCDC69 PLCH2 SERPINB5 SNX16 MAN1C1 RFTN1 RAP1GAP CCBE1 IFFO1 PHYHIP GCA TMEM215 NUMB CTPS1 RET CHSY3 PLCL2 STC2 TNNT2 ST8SIA4 COG5 CISH HTR1D RUNX2 RIT2 PDE1C ARL4D HOMER3 NRG1 STAC SMYD2 ADAMTS5 ATP8B1 SRPK1 PIP4K2C THSD4 IRAG2 FAM131A KCNS1 RNF150 RASD1 LYSMD4 TEKT1 MFAP5 KLHL41 MGLL MUC15 MEOX1 CARTPT ZBTB10 OLFML2B ME1 MAMDC2 BOC ANK1 PPEF1 CBLN4 HAGHL GLDC NOX3 KCNA6 EHBP1L1 DKK3 TC2N PLAU LDAF1 NRP2 EML1 INSM2 SRCIN1 SPATA22 SCGN ADAMTS6 DHX15 TWIST1 PRSS23 MXRA5 TDRD7 LHX2 PTH2R RAB3IP PDGFC PPP1R1B ST6GALNAC5 CHST8 IGFBP2 SLC6A7 UCN RAB17 CDC40 SLITRK1 SATB1 GPR37 RHOU SORCS1 CBR3 NECAB1 MEPE ZFPM2 CFAP91 PFKFB3 HS3ST5 TLE1 KRT1 ST6GALNAC3 LAMB1 CAV1 DGKA MLF1 GALNT13 PRICKLE1 FRAS1 EIF1B TBCC PAQR9 SOST IFRD1 ABCA9 PIP5K1B LGI2 TLE3 VIT HCLS1 RASL10B PDE1A PXYLP1 KLHL25 ZNF831 CYP26A1 DNA2 LBH NLGN1 ADGRG2 HS3ST2 TNFRSF21 SUSD6 KRAS SLC27A2 HES1 SNTB2 PDZD2 SEZ6L GFRA1 SLC18A2 DDB2 CCN1 ATP8A2 ZYX NCKIPSD DUSP4 SEMA3D RIPK4 PARM1 SYT6 SLC38A11 FHL2 FHDC1 AUTS2 DNMBP PPARGC1A RDH12 ARID1B HAS2 SPTLC3 RASAL2 SLC26A7 LALBA OPCML LTB CDKL1 RHBDL3 ST6GAL1 IRAK2 NR1D1 ACVR1C DGKG TBC1D8 PLK2 BEND4 MFAP3L MAML3 ADORA1 IFT80 ACTN2 ZBTB34 SIPA1L2 TMEM100 CA12 PPP1R1A RASGRP1 DKK1 GGCT TNNI3K FGF11 NEB ARHGAP9 CACNA1F TPH1 ANKRD34C PTPRU TSPAN14 RFLNA CALCB INPP5F MMP1 RASGRP2 EPHB3 CNTN6 IFT57 THBS1 GJC1 GPR158 POU6F2 LRRK1 NFKBIE NETO2 SCRT2 RAB20 LRRTM3 NTNG1 MCOLN1 UST ROPN1L SPAG1 FRMPD4 RPP40 SYNJ1 CEP70 CD160 CTXN3 TLN2 AK1 SCN3B FAM163A BHMT FAM20C CRYM WFDC2 TYRO3 WHRN SV2B RARB CSRP2 THSD7A ZNF184 SOCS1 YPEL5 PDGFA AFM SESN3 EMB KHDC1 OSBPL2 SPAG6 GABRA2 TG EXTL2 LRATD1 CCDC136 PTGER3 ARL9 MEIS2 DSG2 KLHL14 DHX58 RXFP1 ST6GAL2 COL12A1 SPSB3 POPDC2 GREM1 CFAP251 ZFP64 ZEB2 SYTL2 DIAPH1 EPHA6 WWP2 CRIM1 DHRS3 ITPR1 B3GALT2 DSC2 RAP1GDS1 TRPC3 WNT10B SVOP EIF4E3 FILIP1L STIM2 MYOT SDR16C5 CHRNA5 TLE4 TMOD1 PRKCB NECTIN3 SAMHD1 CYFIP1 ARL15 SEC14L1 RASL11B RASSF6 GRM8 GRAMD2A PHLDB2 LPIN2 MICAL3 ZBTB18 MAOA SCG2 CBLN2 NEFM MYH2 MEOX2 MELTF AVPR1A MFSD1 RASA2 IL34 SLIT1 ABI3BP ASB5 SUSD1 CMTM2 GFRA3 APP CFAP58 MCTP1 NRG4 BMAL2 STMN1 MDGA1 NXPH2 NPY5R DIAPH2 ABHD6 ETV6 XCL1 SLC26A4 VIP DACH1 KCTD8 COL24A1 LGI1 LAYN BICC1 NPR3 AK5 MARCHF1 GAS2 KYNU KBTBD8 SEL1L3 SLC25A37 NPPA TSPAN9 SYNE1 GLRX2 ASTN2 PDE7B CHST15 C2CD2 BTG3 SYT12 INSYN2B PLAG1 KCNV1 LRRC55 WIF1 SLITRK2 CBLN1 CSRNP1 STK32B SFMBT2 SPHKAP SPECC1 FAM81A TMEM74 RBM11 PTK7 RASSF5 TXNDC5 RAB3B CMPK2 GPD2 TDRD9 CENPF FRMPD1 CXXC5 DTL PTPRE TESPA1 MET SVEP1 SRPX2 MFSD6L WDR59 TAC1 PTPRT NEUROD1 ADAMTS3 HRH3 SPINK5 FRK ZBTB7C HBEGF SMAD1 ZNF804A BATF CAMTA1 RORA HES6 ANKRD29 NEGR1 SKIL GAS6 NT5DC3 ZSCAN12 FAM20B GPR63 SLIT2 NCOA3 GPRIN3 PDE3A LRIF1 ART3 PTGFRN RORB MYCN MAP3K5 PWWP3B DSG3 ETV4 CDH22 CEP72 PID1 CPNE9 USP2 LRRTM4 ZCCHC12 EPB41L3 TRIM36 AKAP7 CTSK TRPM6 BTBD3 GABRA5 STARD13 EXTL1 PTGER4 DNMT1 ABCD3 GDF10 TUT4 ATXN7L1 RYR3 EMILIN1 MEF2A GNA14 HTR3A MB21D2 OSBPL3 PRICKLE2 MYC CA4 SEMA6D UBTD2 GSG1L LOXL2 ZBTB16 MATN4 PPM1J CD36 CITED2 RFX3 CST6 PKIB AHI1 CNN3 ADAMTS1 DCAF12L2 ZHX1 ZNF708 RPRM KCNH8 CHST2 ANKRD50 IRS2 POLQ PSRC1 KCNK1 PLXDC1 VAV2 USP15 SOSTDC1 AGTR1 GADL1 PTPRF UNC13B NTSR2 RBMS1 GLIPR1 SSTR1 ASIC2 CHN2 EFNA5 TMEM196 CCND2 UAP1 CPA6 FOSL2 ABRACL SMAD3 PIAS1 MID1 FXYD6 SLC35F1 C8orf34 SLK FBXO32 PALM2AKAP2 LMO3 MYO16 KCNK3 USP43 TBC1D8B GALNT18 MBOAT1 DHRS13 MAB21L1 ENPP2 GLT8D2 TFIP11 SERTM1 SEZ6 ARMC9 ADTRP CCNJL PCDH9 PDLIM1 SHISA2 SPRY2 NFIB CDKL2 RADIL NR4A2 GABRA1 SYNPO2 LRRK2 HPGD NPY2R SHISA3 GDPD5 MYH7 PIK3C2G RTP1 EXT1 RUNX1T1 UMODL1 IL12RB2 NT5DC1 LGR5 SEMA3E BHLHE40 HEBP2 LRRTM1 ETS2 NEUROD6 ADAMTS19 FOXP2 SIK1 PRDM1 HTR2C CR1 ACKR3 LDLRAD4 P3H2 EFCAB5 TIAM1 PTHLH LNX2 GALNT14 LRRC4C STC1 FLRT3 GLCE MREG DPP10 ARID5B MDH1B CMTM8 CAMK2D COCH TTLL12 ZNF189 EEPD1 RNF175 GLRB KLHL2 NCOA7 SULF1 HS3ST4 NFIA PNCK MME CD80 SPATS2L STK17A TENT5A CCDC47 TMEM132E NDST4 ATP2B4 TRIM54 OMG CRYGA SIPA1L1 PREP EDN1 RACGAP1 OPRK1 KALRN ASXL3 EXOC6 CITED1 GABRQ ASAP1 NRP1 HGD PLEKHG1 LEPR B3GNT2 BEND6 NEK2 ADRA2A PRR15 CCDC83 LRRTM2 HR PCDH8 SCN1A PDYN SLITRK6 TEX2 TNMD CHRDL2 CKMT2 SYT2 DRC11 RIMS2 GASK1B FHOD1 AQP3 GREM2 NGB TM4SF20 WNT16 PKIA MYO1E ASPHD2 PCSK2 DPP4 FREM3 AREG BCL6 BCL2L11 PIK3R1 CXCL12 CA10 SEMA7A SEMA5B KLF5 NPY1R IRF6 PTPN13 GPR155 ANO3 PGM2L1 SSBP2 HCN4 GPR161 ARHGAP6 IFT122 SMYD3 PLXDC2 CRY2 SST HDGFL1 SERPINI1 CFAP52 MDGA2 CALB1 SCN7A ARHGEF3 SNAI2 SOCS2 HS6ST2 HPCA FEZF2 C1S SPOCK1 AMIGO2 DCBLD1 CNTN4 STX6 LGR4 DEPDC1B TSHZ1 GALR1 CDH9 DRD2 CDH6 SPON2 HECTD2 LCLAT1 SCG3 PAPPA2 MYLK WNT7B ANTXR2 SH3RF2 MNS1 ARPP19 DPY19L1 AQP7 ADAMTS9 TMSB10 PLXNA2 TLL1 MAEL PPP1R9A CLEC3A UNC45B SOX5 ASPH SORCS3 SIAE PCDHA6 NPTX1 GNG2

Column: NIHMS794903-supplement-supp_tables1-11.xlsx-Table_S10_-_Gene_conservation-Unnamed_0
Caption: in neocortex (medial prefrontal and visual cortical areas), hippocampus, striatum, and amygdala (Fig. 1b, **Supplementary Tables 1–2**)
Genes (2055): SDF2L1 GPRC5C LOX LCP2 TRIP13 PRKD3 VPS37B KIFC3 HPS3 GAR1 AKR7A2 HAGH ADSS2 CNKSR2 CYP51A1 ITM2C FEN1 ASIC3 NFYA RAN SLC44A1 KCNC2 OXA1L LZTS2 OLIG1 PSMA4 PITPNA EIF4E SMAD9 HCK CLTB HNRNPL POLD2 EZR COL12A1 PNISR MPLKIP ATG10 DDX46 MYH3 ETF1 GHR KLK6 SPON1 SLC8A1 SH2B2 ACSL6 ADGRL2 BCKDK SYT6 CTSV DCUN1D5 MID1 CENPI SLC13A3 FGD4 ZNF462 PLAC8 RGS10 WDR47 DYNLT3 RRAGA PHF19 IRF2 TAGLN2 CBR3 TGFA TNPO1 HOOK1 GABBR1 DLL3 CNKSR3 TLK2 KCNJ15 KDM5B XTBD1 NFE2 GABARAPL1 CEP44 GRM8 LTBP3 HPS1 PLCB1 PPM1J ETFA SP1 CCT7 RASSF4 LAMP1 CACNA1E CARHSP1 EIF3A PARM1 UGDH SPART CNTN4 MAPK1 PHOSPHO2 THBD SLC5A2 LGMN IQCB1 KCNJ12 SSRP1 GHRH AZGP1 NEGR1 UBE2C ADAM9 ARF4 BZW2 DLL1 RASA3 KLF4 CBLB GOLGA2 TMEM101 HACD3 MTSS1 LRP11 FMOD HTR2C NUP133 LPCAT1 KBTBD3 MCM7 TBC1D2B MMP3 ELL2 SYNPO KANK1 LUM MRGPRF IKBKB TRAPPC13 NPTX1 SYNJ1 LOXL1 KCNMB4 RGS4 COMMD10 PTGS1 ACADSB AVPI1 PLOD2 HYAL2 ACVR2B SERINC5 RSPH1 GHITM BTBD9 EMCN DCC SLC25A3 PPIL3 DYNC1I1 PIK3R1 XRCC5 SOWAHA MIF4GD FGF14 GTF3C5 SRPX RPRM SAMM50 SYNPR UFM1 CAMK1 TDG HIF1A MED28 FOXN3 ASTN1 MCHR1 SEMA5A CLASP2 NOP53 OAF CSF1R ARID1A GPRC5B CHURC1 VGLL4 IMPA2 RBM15B TM2D3 NCDN PPP1CC CACNB4 MN1 ALOX5 VIP INPP4A SFRP1 ATP6V1C1 CCDC97 NIBAN2 MRPL38 KCNA2 AZI2 FRY GGCX ACADS ZNF703 MYO5A OSBPL9 KCNMB1 PRP4K FLAD1 CRYZ TMEM192 CACNA1D DOCK7 DNAJC10 SOCS6 ALDH5A1 TRH TMX1 PRRC1 NFIL3 PARP9 GLRX2 ANO10 ARMC3 PIP4K2C EFS ETFDH CTBS POLR2G TMPO ALDH7A1 PAQR6 LCP1 ESAM CTDNEP1 HSD17B10 ADD3 TFE3 SLC25A45 OPRK1 PXN PCSK2 PRTFDC1 PGP EPHA2 RTCB KCNJ16 CYB5R3 OPA1 TDRD7 C1S UTP4 ARX SLIT3 EPHX2 SLC52A2 GABRA4 CSNK1G3 KCNJ6 SSR4 RALA GABARAP ATP6V0E1 VEGFC CEP170 UCHL1 GPX8 ANXA6 TYMS GTF2F2 TEKT1 GRIK3 SEC61A2 CAST APLNR SDC4 IMPDH2 PRDX2 ORAI1 HSPB3 TOR1AIP2 CCDC92 FIBIN APEX1 SSTR1 RPP21 ZNF668 PTPRA MAPK11 NR2C2AP GBE1 UXT SLC37A4 ATP1A2 GLDC PTK2B PTTG1IP SRGN CAND1 COTL1 IL4R LYPLA2 TPBG IFITM1 AGK TAB2 PHF21A MYT1L DEPDC1 BOK SYT12 RCE1 VIM MGAT3 CAV1 RAPGEF5 TFPI NSG2 PHF7 QSOX1 LNX1 ADORA2A KCNJ3 SNX27 RAB33B ACYP1 INPP4B RPIA FHIP2B TYW5 ABRACL TYW3 ADM RGS5 ZBTB39 JPH1 PHKA1 KCNS1 IPO9 FGF1 IGSF1 SLC15A2 NFIB SLC30A7 NCOA2 ERO1A SLC2A3 KLF6 NVL KLHL7 KPNB1 ACSL4 MYORG STAU1 ACLY PRMT3 INKA1 MEF2C TSPYL4 CYFIP1 ABCF3 CCNI SCG2 NDST2 LY86 ROCK1 PPAT PGCKA1 MMP9 TMEM216 PPP3CB CPD GSTM2 NUCB2 NDUFA3 ITPKA SLC75A1 RPLP0 SPECC1L WAPL PAFAH1B2 GLMP NCK1 ASPA RDH10 KRT1 CFD GADD45B ZC3HC1 MCM5 CHRNA4 ZZEF1 STX5 URB2 RARS1 NIM1K MET SLC25A20 NHLH1 TGFBI CHEK2 HOPX TPCN1 SH3GL3 BMP3 CAPN6 USP36 MTMR2 KIF5A TUBA4A EIF2S1 SGF29 VEPH1 TACSTD2 RAD50 FBLN5 TTC27 GTF2A1 ST8SIA4 TMX4 PPARA MRPL22 DHX30 GAD2 TPD52L1 AMIGO2 CSK SPRY2 BSN ENOPH1 EGLN3 MEGF8 SLCO2B1 LZTFL1 CAD CLDN10 EPAS1 MED20 GLIPR1 COPS3 PAH TMEM134 ASCL1 HJURP SCN2A SLC16A8 PON2 PKIB SLC26A8 FGF9 RAB7A RGS19 TAC1 SMO RALB RAB31 KCNE1 STK24 SMC1A COPS2 RAB6A COX6A2 XRCC1 KLHL8 TXNIP CPQ APOE APOM OLFML2B USP1 H1-10 SLC26A2 PLIN1 BUB3 SYP IREB2 DKK3 MYC GCDH CISH HCRT CA2 SLIT1 SORCS3 NT5E CASP1 SH3GL2 GSK3A PPP2R1B SIRT6 SAT1 ARK2C LDHD GPR173 TSPAN3 DDAH2 SELENOT NME6 SLC9A6 SCG3 PDGFC PTPN1 ACO2 SYTL4 TMEM71 RETREG1 GNB4 PJA2 HIKESHI SCN9A ABHD16A PLK2 C6orf136 CD248 AIFM1 YBX3 SEC14L1 MTMR9 SYN2 HIF3A EPHA5 ORMDL2 PEX5L UNC119B FCHSD2 P2RY12 TFAM PLCD3 EMP2 CHRNB2 SPARCL1 MAG EZH2 ARID4B PPP4R2 UBA3 KIF3C MAD1L1 AACS SLC13A4 CDH11 TTC13 CHTF18 SLC6A1 LGALSL HCN3 AKR1C3 CDCA8 CERS4 VWF MLF2 SLC2A5 SHARPIN PLCG1 PKIG KCNAB1 RADIL RAF1 PLEKHG2 OSBPL11 HIVEP2 PHLDB1 ADAMTS1 BAIAP2L1 NFIA TNFSF4 KCNH7 COL4A2 KCNH5 PRDX4 TIMP3 CD53 IDH1 ISYNA1 CIAPIN1 DUSP6 PIK3IP1 SEPHS1 KANK3 TSPAN7 APLP1 GUCY1A1 AURKB KCNMA1 GPC2 MPST PKN2 PARP1 MRPL33 ACACB HSF1 H1-0 KANSL2 ITPK1 SLC8A3 ITGA6 PTPRR FGF11 HADH CILK1 EDNRA MLC1 DNAJC7 CLPB MKLN1 USP28 KCNJ9 HSPB8 ABHD10 RAB3B FARSA ENSA LMBRD1 KIF22 F13A1 PRKX KCNS2 DLG4 PPP4C DGKA ROGDI POP7 GRM3 CDON HRH1 CYGB FAM174A SLC1A3 SIK1 BECN1 PLEK ITGB1 DOHH TIMELESS RAB27A GLYR1 RDM1 CNOT10 SCPEP1 CCNB1 TP53INP2 ZNHIT1 E2F8 ALDOC ADGRG1 SV2B ATP5F1A CMTM3 PRDX3 CBFB HTRA3 CHCHD1 MANBAL PIK3R3 TMUB1 TMEM98 STAT1 PRR15 BCL10 CARTPT EDNRB RRAD CUL1 WFS1 NUP210 HTRA1 PPIG POU3F4 TMEM100 RERE AP2M1 LY6H DLG1 ORC5 CROCC NFE2L1 ADH4 ELOA RPA2 SYT17 KIT ING1 ISCU PPIB GRAMD2B CD55 VAV2 CYRIB DDX51 CNTLN LSS PPP4R1 NME7 AMZ2 KLHL14 VASH1 MAPK9 FBXO9 SPTAN1 CACNB2 SMAD3 DNAJC15 FLNC B3GNT2 NUDT21 WDR18 SLC32A1 VPS28 VASP DNAJB11 STXBP3 CX3CR1 CCAR1 RNASEH2A DUSP4 IKBIP AP4B1 ACTG2 CCNT2 GPX7 PAK2 CNIH4 RGMA OLFM1 LSM4 ANXA3 DDC FCGR2B SEZ6L2 FGF10 ARF3 DAD1 SAC3D1 LGALS3BP RAB11FIP3 CD200 SLC14A1 CDK9 C1orf52 LYSMD2 TSSC4 NES TIMM9 FAM111A ACTN2 PFDN5 GUCY1B1 TMED1 LIN7A HMGCR HDAC11 NAPRT NFYB KCNK12 MYD88 GUCY2C PDLIM1 CBLN2 AK4 RORB POU2F1 STAT3 NUP54 CD81 KDM6B DCN DSCAM STMN2 C1QTNF3 CHMP6 HGF SHLD2 DEPP1 HNRNPU PKIA EPHX1 ATP6V0A1 ARMC5 LMNB1 AKAP11 MYL7 FN1 MGAT1 RTRAF SDS SDC2 MAK APRT LGALS8 ALKBH2 MAPRE1 JRK DHPS CAMKV FBXW9 TARBP2 EPCAM MECP2 USP33 TOR3A GRK2 IL6R PERP COXFA4L2 IGF1R SQLE R3HDM1 NFKBIB AMACR CTNNAL1 HTR3A ATP6V1E1 DGAT2 CPSF3 FANCE CMTM8 CDC42BPB KCNA4 PYGB FKBP9 BGN DUSP12 PLP1 SOCS3 IRF6 CCNH BLTP3A RASGRP2 SRPK2 AGA CST3 CSPG5 PTAFR PGF CAMK2D MYO18B SST KCNS3 SLC26A4 DGKB LLGL1 UBXN1 ANP32A RSRC1 LYPLA1 CCDC22 PTER MAGED2 RIMKLB GDF10 PYGL APBB3 CCKBR FAM107A ITGB3BP GATA2 KALRN CNPY4 PITPNM2 F2R LAMP2 SEC61A1 RIN2 SULF2 PAPSS1 PTP4A3 NEDD9 KCNB2 CORO1A RBM27 ARFIP1 PGK1 TNFRSF21 GJA4 DDX54 CIB2 RGS14 SLC12A2 BCAP29 WNK2 STRA6 ADCY2 DLD ERP44 JHY SCN2B ANXA7 NAA15 NIFK SYNDIG1 HYLS1 TCF4 ANAPC16 SESN1 PYGM GNRH1 KDM3A PADI2 CACNB1 DEAF1 PRPSAP1 PPM1G SMARCD1 HNMT SVBP FOXM1 YWHAB TALDO1 ENY2 NUP93 PHYHIP NPRL2 INO80E PCBP4 SRSF5 MEPE IPO4 STT3B ZNHIT3 RXYLT1 MRAS RGS22 UPB1 SMAD1 RAD54L2 CORO1C LGR4 FOLR2 ACE HIBADH CNIH2 PIP4K2A ENTPD6 ILF2 NFE2L2 GRIN2B MPP4 DESI2 TAGLN3 SEC63 CRHBP MYO1B WDR1 CALY SHMT2 PLA2G5 QPRT CRLS1 PLCL1 PDE2A SIKE1 KARS1 COL18A1 EXOSC7 NR4A2 MRE11 COX7B VWA1 GABRQ FAM89B ACTA1 CALCRL ADIPOR1 TUBGCP4 ENTPD2 PHF2 GALNT5 ZFYVE26 CPSF6 AKAP7 CUL5 HPCA PSMA2 TMEM171 GREM1 HMBS NEO1 SYNGR1 CNDP1 ADORA2B BHLHE40 CLDN11 GLS KMT2E PTHLH BDH1 MADD GRP PENK PRNP DNM1 PPIH CDH13 CIB1 PIK3C2G EPS15 NGF DONSON RHBDD3 DGLUCY IDH3A NSMCE1 RAB28 RNGTT SGIP1 LIPA POLR2F COPZ2 AUH FECH FILIP1L DIAPH3 CNRIP1 UCP2 USP39 ZMYM2 EDEM3 KRABD3 EGR1 ZYX SERPINI1 TRPV1 VPS45 NUDT1 HERC4 PFKP TNFRSF1A SV2A VRK3 MDH1 DTWD1 CALB1 STK17B CENPM DBN1 FKBP10 PPIF HSBP1 MINDY2 DPYSL3 KYNU PPP1R1B POLE4 MMRN1 HIRIP3 VPS52 CTSA SLC28A3 SNRPB2 SLC36A1 SMC3 SNX18 YPEL3 IL1B TSPAN6 CAMK4 ZNF524 NPC2 PLK4 TOB2 EVI2A MAPT HFE CCNDBP1 RNF111 EGR4 SYNM NUDT9 NAP1L3 PTGS2 PSMD11 MSRB2 SLMAP PKN1 SLC7A2 CDK17 NECAB2 MICU1 BCL7C GADD45A ZHX1 SEC24D USP11 NASP RHOB PCSK6 ZEB1 ROCK2 DNAJB2 TOE1 ESYT1 NR3C1 CCNK LDB1 KLF9 MERTK LHFPL6 LHPP SERPINA3 TMEM123 GART CYTL1 GRIN2A SENP6 NECAB1 SQSTM1 BAZ1B SHC3 B4GALT1 LMO4 RHAG HMGA2 ATP13A2 ENPP1 MAP1A JADE1 MIEF2 VARS1 PFDN1 MFAP2 GSG1L FBXO32 IGSF11 RTN1 EIF3G NAP1L5 ITPR2 MYO1E CHSY1 SLC25A1 ZNF532 WLS RIT1 JUP CDC20 PAM NQO1 RGN NUP153 AHCYL1 ZNF282 NPY5R TGFBR3 AKAP8L TMEM97 BCAR3 NOS1AP NUP50 STMN4 MRPS5 PMP22 NELL1 AGTPBP1 DCHS1 VAT1 SULT2A1 KCTD15 AKT1 STX3 PDE3B COQ7 ZBTB7A EEF1A2 CALHM2 WDR20 CSAD SLC22A17 JKAMP RNF103 FAM43A ALDH1A1 KCND3 GAS6 SDC1 PTEN LAS1L PSEN2 VPS41 TTI2 MSX1 PTH2R CCDC28A NRXN1 DYNC2I1 BCAN RAB3C TMEM38B ABHD2 SPMIP6 GRK3 TBL1XR1 C6orf47 GNG7 MED19 PHB2 TOMM20 POGLUT3 MBD2 IL17RE UBE2E3 PCM1 TNS3 MRPL44 SNRNP40 NUMA1 CLTC CACNA1C PHC2 GPR176 IGF2 MAL SERINC3 HBB APBB1IP RFC4 ELOF1 DUSP14 TMOD1 MPHOSPH10 GTF3C2 COPB1 PAN3 IDE GPNMB AFG3L2 TPPP3 CPNE9 MDK NOP58 PRKCQ SLC6A7 CREM SMG6 RPA3 TMEM120A FLOT1 C14orf93 SNRPB PSMD4 PF4 RYR2 CRABP1 MED29 PALMD GAMT SERF2 EZH1 SAXO6 DCX NR2F2 P2RX5 SUCLA2 CD74 TYRO3 PDGFD COL1A1 ANXA1 CRY2 CCR1 RPTOR TLR7 CD80 ARHGEF4 RPS6KA4 RAB1A SNX4 CHAD NDE1 TRAFD1 MAP2K1 ACSBG1 ADCYAP1R1 ZNF426 PLSCR3 DPEP1 RPAP3 GLRX TJP2 DNM2 KLHL2 LGALS2 SHISA4 CNTN1 CLPS KMT2A BNIP1 POLB MYCBP2 MAPK3 KCNG3 MAP1LC3A SLC5A6 PSME4 ABCB6 E2F6 B4GALT6 IMPA1 PARP16 HAUS8 NUP107 DLGAP5 MYO5B TNNT2 KCNA1 EEF2K SNRPA GNL1 FHDC1 SLC1A2 AK2 NDRG4 SAMSN1 ESD HOMER2 SMPD1 LYN VEGFA PDE8A SEMA3A ULK2 ANAPC11 LANCL1 KIF15 FBLIM1 AHCYL2 FGFR3 NFIX SGK1 TLR4 ASIC2 G3BP1 CHGB MAGOH DLGAP1 CDK1 SCRG1 KCNK9 NKAPD1 DDX39A FGF12 REM2 NKAIN1 DNAJC27 COX5B HEPH MELK POLR1H KCNV1 LMO7 EMC6 RFWD3 MCCC2 TMEM38A PDIA5 DPAGT1 TACC3 ATP1B2 GINS4 HAPLN1 SLCO1C1 TIMP2 DPYS GSS ADAMTS7 EXTL1 ZNF638 CYBA NUP37 COX16 WDR74 MEF2D PACSIN3 LAMA2 RBM7 FBXO6 GRK6 TNNI3 CNOT1 IGF1 UBIAD1 PPFIBP2 ENDOD1 SEMA6C PPM1A POLD3 CCDC80 PRELP VCAN C1GALT1 HTR2A BBS2 SOX4 PAIP1 LRP12 CYBB DRC8 CDK5 SLC6A12 MAST2 EMP1 TLCD1 TXNDC11 MDM2 MEIS2 CLN8 OLFML3 PUF60 PTOV1 AHSP HBP1 ATP1A1 PLPP3 PVALB PCLO NOSIP CYP1B1 ZNF226 RSAD2 TMEM138 CDH6 RPH3A SMAD7 COX18 TPP1 WIPF3 PTGER3 KLC4 TSNAX POLD1 SIPA1L1 GJB6 LPAR1 TRAPPC6B PDLIM2 CABP1 ANKRD44 DNAJA1 BAIAP2 ARHGAP44 INA TWIST1 TMEM168 CXCR4 RAVER1 ANKRD6 SQOR ELMO2 AK3 FGF7 PLK1 MARCKS MVD LAT DECR1 NTRK2 GALNT6 MRPL11 ATP2B4 PAPOLA MCM6 RNASEH2B DNAJC24 HYCC2 MT3 NDUFB11 BLOC1S2 SUPT3H DDX39B CYP4V2 RBM8A YWHAH ARHGAP10 RGS2 TACR1 EEF1D DACT3 AOX1 RNF38 ST14 EI24 BAD STIP1 ARHGAP28 SIX3 PEX3 AMBN CADM1 FARP2 CARD19 ST6GALNAC3 CNTN2 LMF2 N4BP2L2 LINGO2 PHYHD1 PGRMC2 COPS5 ACAA2 VPS72 CDK14 HPCAL1 FRMD8 IGFBP5 ID4 PER2 BMS1 OTUD7B LXN SERPINH1 NCAPH2 ADGRF5 ENPP2 NID1 UBE2T EPB41L3 BCCIP KCNJ2 IFIT3 GABRA5 METTL9 MYBL2 RAB8B GPM6A INHBA BAALC CCDC17 UBL3 YJU2B CGREF1 SCAPER RARA NEK6 PLCG2 CD48 ATP2B1 CCN1 ACSM5 MAP6 XCL1 CMBL MRPS26 APBA2 PRMT5 TM7SF3 PDCD2 PDCD2L OXR1 PI4KA LDLR ADGRL4 TOP2A CGGBP1 MTCH1 ARAF LHX2 S100A10 NFKB1 TGIF1 KCNK1 SYK LGALS3 ARHGAP32 VGF POLR3E FABP7 RAD51AP1 PPP5C BOD1 KIF20A SCNM1 NAPSA PPT2 CIT SSB SMPD2 CRELD1 GRIK2 SLC1A1 NRGN ADORA1 CNTNAP1 NTM EIF3D ITPR1 PPA2 RAB6B CPT1A MB21D2 MED25 CD8A S100B CDH2 SDHB GRB14 MRPS16 ZNF496 BLCAP SCN7A NEK9 CBX6 SERPINE2 GPR37 PLAAT3 TBP TPMT SLC25A4 MAOB NINJ2 ST3GAL5 VIRMA SH3YL1 IFT52 PFN1 OPRD1 LAMC1 PAFAH1B3 TGFBR1 DLK1 VIPR2 TRAK1 DDIAS ST3GAL4 LRRN3 CCT2 ENPP4 HBS1L LAPTM5 BSPRY GKAP1 ANPEP COA8 SOX10 AADAT OSBPL2 DAB2 CBR4 STXBP1 RMI1 KCNIP3 REST BMAL1 PDGFRA HSD17B11 SS18 PNPLA8 MRPS33 TMEM147 RCN2 TESC NEFL UBN1 HAAO TUBB RASSF5 GTF2H4 USP9X MYH8 PSMB7 NOX4 FAM234A ZFP64 LRRC7 TMOD2 COL4A5 VPS39 RTEL1 AKAP14 C1orf198 CSRP1 CSRP2 CHEK1 CPLX2 FBLN1 MAPKAPK2 ARHGEF40 ANKH CRYGD TPST2 CHRM3 LPAR2 FAM53B CCDC102A NCALD MANEA RALY HTR4 TST RASD1 IDH2 SDC3 SLC20A2 MAVS GPR155 BRCA1 SLC30A5 NCOA5 KLHL41 SLC45A3 CD276 COPS7A NDUFB7 NNT NPTN CAMLG PDYN PDE7B IGFBP3 UBXN4 NUP62 PDZD2 DPP4 INPPL1 SLC30A3 ADGRL1 KCNK10 ZDHHC7 WRNIP1 NT5DC2 PHF20 CD1D APEH TSPYL1 SELENOP F2RL1 NDUFS8 TRA2B BUD31 ADD2 SCN3B TCF12 TIMM17A ECRG4 C1QTNF4 ALCAM OPCML OLFM3 PIM1 ZCCHC10 TGFB2 KCNJ10 SNX33 CDC34 SNCB TTR NFASC PNOC RBFA XPR1 B3GAT1 BARD1 CDKN2C ABCC3 USP32 GRIK1 PLEKHA1 NTMT1 NR4A1 DSCC1 ABCC8 AGPAT1 GASK1B PSMG2 ZNF395 ACTL6A EPHA3 EIF4H F11R TRAF2 GCLC NR1I3 SYT11 LRP2 SMAD4 PPP1R13B PDCL SPAG5 WDR89 MX1 GSTP1 GAD1 GALP RAB26 SPTBN2 SLIT2 ADHFE1 CRH PGLS SSX2IP ST18 DYNC1I2 STAU2 GPR12 CASKIN1 BDH2 MRPL23 CCDC85B PTPN13 CCNG1 S1PR1 PRPS1 CDRT4 CCDC3 PNRC1 SCN1A ZSCAN25 ATP6V1B2 SLC6A8 ABCD3 L3MBTL3 KITLG CNTN6 HTR7 ATP1B1 TMEM179B RAI14 SIPA1L2 NXPH1 POT1 ARHGDIA ARID3B AMIGO1 TOX4 UTP25 GLRX3 DIAPH1 RAB11B CIAO1 AQP4 SLC35E4 HLTF FDFT1 AARS1 SULT1E1 EED ARPP21 PPP2R2C PSMC3IP TRMT112 SART3 LGALS1 SND1 SCAF4 CNN3 HDAC1 SLC6A11 TRAPPC10 PTPN21 EIF4E3 DYNC1H1 ITGA8 THY1 C16orf89 ZNF32 SFXN1 ITFG1 BEGAIN HRH3 SLC27A3 PPT1 KCNH8 PTN GCH1 PAK1 ZMAT3 RIBC1 SIAH1 PXMP2 FCHO2 C11orf58 TMEM176B NUBP1 HPCAL4 PCCB FBXO34 CAPG SGSM2 RAPGEF4 PDE7A BTG1 SCN8A SLC12A5 PTPRZ1 TNNT1 HPGD PPME1 LSM10 CASP3 HMMR PSMB10 FANCF CDS1 SLC24A2 COL2A1 SRRM1 MYRF MORF4L2 EFNB1 JAK2 ALDH18A1 MFSD6 NRCAM YIF1A ANXA4 EIF3M OXNAD1 UBR4 MSTN COQ8A SYT7 CD47 CBX5 ANP32B OAT ALDH2 ADCY8 ARCN1 CA4 PSMC5 GRM1 NOTCH3 HSPB6 COL3A1 PGAP6 IRF3 GNAO1 ZCCHC12 FBP2 ROBO1 TYROBP NUDT5 SEC11A TEF FADS3 WIF1 FHIT RABGGTB NECTIN1 HNRNPD GRIA4 NECAP1 GSTO1 GALNT1 SP4 AREG UTRN PHGDH RALBP1 SPC25 TSPAN2 EMX2 BMP4 BCAS1 ECHDC1 SEMA4A NAA38 GNG5 KCNB1 CEBPG ZFHX4 SCGB1A1 CYP26A1 DLGAP4 IGFBP2 AGT UNC50 KCNC1 PCGF5 CTSS PCDH8 ICAM1 CPA1 AVPR1A NFATC4 CPEB1 CPLX1 NTNG1 AQP3 SEMA4D LYST ARL6IP5 SOSTDC1 PCGF1 SERPING1 PTPN3 CRHR1 ATP2C1 CTCF NELFE GPR85 DHX9 NPR3 DET1 NONO RNF112 CCND1 NSF ENC1 RIMS3 NLGN1 NDUFAF5 ZBTB17 CARS2 MRPL53 NEFM RNF138 MEMO1 MAGEE1 HEXA NFAT5 LIMD2 SCN1B AP3M1 PGM2L1 SIDT1 TUT7 TSPAN33 CACNG3 KCND2 UROD KLKB1 RWDD1 AIFM3 FOXP1 FHL2 CDC42EP3 TSPO KCNH2 TEFM AS3MT GALR1 ARRB1 SPATS2L ST6GAL1 FLNA IGSF6 TIMP1 HBEGF SNRNP200 FAT4 HPRT1 ACSS2 RSRP1 USO1 MTCH2 ID2 POSTN GRIN3A TRIB3 GPAM GNAI2 FMNL1 NFKBIA HEXB SOD1 TNMD

Column: NIHMS794903-supplement-supp_tables1-11.xlsx-Table_S11_-_Expr_breakpoints-gene
Caption: in neocortex (medial prefrontal and visual cortical areas), hippocampus, striatum, and amygdala (Fig. 1b, **Supplementary Tables 1–2**)
Genes (602): ANXA6 ACADSB ACSBG1 RGS14 LAS1L RNGTT AGT TPP1 ENY2 TMEM176A SNCB FANCE MAP1A TDRD7 SLCO2B1 NAA38 SCG2 PGLS DCHS1 MAGED2 SLC6A1 CACNA1D NCOA5 CYP4V2 TRAFD1 LMNB1 SV2B EZH2 GRIN2A NINJ2 FGF14 JRK CABP1 CHSY1 SMO ITPR1 NEFM CIT ITM2C RAI14 VCAN ALDH5A1 SLC12A5 ZMAT3 HRH3 F2R TSPAN33 EPHA3 PRNP ZNF426 NR3C2 GABARAPL1 CORO1C ENPP4 NT5DC2 HIBADH KCNMA1 HSD11B1 RAB8B TMEM100 ZMYM2 SDC1 RAB26 IGSF1 TPMT RALY FGD4 PRRC1 CEBPG PAQR6 VGF MARCHF7 TUBA4A PLEKHG2 BSN NME6 FDFT1 GADD45B MDH1 NVL CACNB4 GREM1 SLC20A2 PCBP4 CDON MCHR1 GABRA4 TACC3 IL6ST PPAT ENDOD1 ADCY2 CDCA8 ALCAM BCL7C IFITM1 ATP1A1 ELL2 B2M BCAR3 ITPKA ITGB3BP MYRF ADHFE1 RAD50 STIM1 PPTC7 ART3 KCNJ16 CSRP2 SIRT6 RTRAF ZBTB7A CCDC28A PAK2 SMG6 POU3F4 MLC1 TOP2A PPIL3 TSPAN6 CPNE9 RBM15B AVPI1 PDGFRA CLTB SH3GL3 NPTX1 MFAP2 ANP32B KLK6 CNTN4 DPYSL3 NIM1K STT3B CARHSP1 APOE PHF2 ADAMTS7 AIFM3 CNTNAP1 RAF1 YTHDF2 CTSA OLIG1 TMOD1 URB2 BCAS1 NUP54 ENPP2 SQLE PRELP AURKB SCN1A NQO1 BCL10 SEC61A1 SIDT1 GPR155 NFYA E2F8 PLAAT3 SEMA3A PIK3IP1 MAG MAOB PPP4R1 KCNG3 HTRA1 BZW2 ANXA4 SYNJ1 IDH1 GUCY1B1 CMTM3 EFNB1 AP3M1 BCAN CDKN2C CBX5 DBN1 CILK1 RASD1 POLB DPEP1 C1S PGCKA1 PTPRR PYGM SLC22A17 SLC48A1 NAA15 PTHLH MAL SERPINE2 KCNK12 KIF5A TDG HDGFL3 TPD52L1 ROBO1 VAV2 CPLX2 EGR1 SCN1B DDAH2 S100B CSK YWHAH GTF2F2 PPP2R2C SERPINB9 FKBP8 EGR4 AQP4 PAH PLCB1 XRCC5 DUSP4 DNAJB2 ATP1A2 FBXO34 COL2A1 SYN2 TGFBR1 CENPM PAFAH1B3 ALDH1A1 HERPUD1 FAM174A PRKCQ RAPGEF4 UGDH NEFL DEPDC1 NRGN PTGFRN ACO2 NOP58 MAPK8IP1 KCNAB1 VAT1 CASP3 BOD1 SEPTIN4 VIP MAPK9 VIRMA TPST2 UBE2C CPT1A IPO4 CDC20 OAT LAMP2 PLBD2 RNASEH2A ZEB1 BAALC FKBP2 HSPB8 PIM1 GRK6 NOP53 KCNC2 DNM1 NES ACVR2B RAPGEF5 BHLHE40 IGFBP2 MAP2K1 CAND1 KCNA4 ACSL6 SYNDIG1 ACVR2A SAXO6 RGS4 NIBAN2 COL4A2 SYT12 L3MBTL3 PLP1 CAD ATP1B2 SERPINI1 NEDD4L BARD1 GHITM GTF3C2 CHEK1 CD38 NUP62 HIVEP2 TSPAN7 NPTN TESC NECAB1 PIK3R3 EIF3A ALDH18A1 SGF29 LPAR2 IGSF11 LIPA PARM1 PFKP ZC3HC1 TLK2 ADD3 FAM89B KLF9 SYNPR EPAS1 BECN1 SYNM GAD1 FBXO9 ACSL3 TPCN1 SOWAHA FAT4 BUB3 NKAIN1 CXCR4 PDE2A PTK2B NDUFS1 GRAMD2B PRKX PLPP5 HDAC11 CD74 CCDC85B MCM7 LDB1 SLC1A2 SYT7 TNK2 POLD3 ARPP21 CTBS ELOA DGKA FOXM1 AKT1 ARHGAP28 SMAD1 TRA2B SLC14A1 ZNF496 SPARCL1 ZBTB17 IFFO1 USP1 MTA2 NUDT1 SART3 ARF3 PHYHIP ZFP64 HSPB6 PDE7A CCDC80 PLA2G5 GNL2 PIP4K2A PTOV1 CST3 TRIOBP CNTN1 AUH PLK1 ADORA2B CLDN10 CSPG5 ASPA IQCB1 MDK SLC1A1 SLC6A11 MN1 GPR173 GPC2 NFIL3 DDIAS TIMELESS CDK1 EIF3D GAS6 CNTLN GRIA4 IGF1R GLS DESI2 ARHGAP44 KCNJ10 PERP ARHGAP10 ILF2 EPS15 POLD2 SYT11 GJB6 CBX6 PARP16 SH2B2 TARBP2 VARS1 PEX5L RYR2 ST8SIA4 SOX4 TMEM98 CALB1 PI4KA CHRM3 KLF4 R3HDM1 ROGDI ACTL6A ATP1B1 CCNB1 MT3 PRKD3 MYC CARTPT KCNS2 MCM5 TRIM27 CRHBP VIM VAMP2 SCN2A ALDOC SMC1A HNMT EXTL1 TMEM38A RAD51AP1 TRIP13 PITPNM2 TEF CA2 HEXB SLC27A1 HLTF CD276 SRC GABBR1 PDE7B NDRG4 TUBB KCTD15 SDC4 CAST NR3C1 SELENOP NTM DET1 ARHGEF4 SHMT2 DLL3 SYNGR1 NHLH1 CPLX1 PKN2 C14orf93 DCX CPSF6 PHF19 GPX7 CRY2 TMPO DGKB MLLT10 CALY KIF20A RPH3A CSRP1 IFT52 PDCL SMC3 ZNF462 CDH2 G3BP1 NEUROD1 SPC25 ZNF282 SLC15A2 NFYB NSF RCBTB2 KIF22 LRP12 PADI2 SHC3 GPRC5B KCNK1 EVI2A TFAM CPEB1 CLDN11 TLCD1 MERTK ANKH RASSF5 DLG1 USP39 PLSCR3 SP4 CBLB NCALD TYRO3 HAGH NR4A1 ANXA7 LHPP KCNB1 CBFB MITF SLC24A2 SVBP CACNB2 MFSD6 HMMR CYP27A1 DLL1 TMEM176B OXR1 KCNA1 MRAS THY1 SELENOM HPRT1 CD9 NCDN CDS1 PLXNA2 FMNL1 CENPI RNF138 CEP170 PLCD3 POLD1 GART FAM107A KCNA2 CPSF3 ING1 CPQ SOX10 LIMD2 SYT6 DHPS NASP DDX39A ST6GALNAC3 CTSS SCN2B BRCA1 MYBL2 MPST SYNPO CGGBP1 KIF15 TNPO1 DYNLT3 ARRB1 LMBRD1 ABCC8 SHISA4 SLCO1C1 ANKRD9 CDC42EP3 DLGAP5 OLFM1 EMC2 PLK4 SLC30A3 WFS1 SCRG1 NUP93 HJURP ZBTB4 DACT3 LYSMD2 ARX IDH3A NAP1L5 H1-10 PCM1 ITPK1 RFC4 SSRP1 MELK KLHL7 MED28 RPS6KA4 HPCAL4 MAP1LC3A
